Paper: PMC11979405
Source: Rummagene, which extracts columns of genes from supplementary tables. Genes are given as human symbols even where the study used another organism, and not in the table's order.

Column: mmc1.docx-0-Gene_Symbol
Genes (193): EIF4E IL6ST CUL1 XRN2 TM9SF2 SEC24D RHOB KTN1 THEM6 ETFA AP1M1 ANKS1A H2AC1 FNDC3A AIMP2 NDUFS1 PIEZO1 PAFAH1B2 EIF3H ADH5 DDX6 C1QBP ARL1 RAB5A CBX3 ACAA2 NRAS HLA-A PFAS RHOJ EIF2AK2 DNPEP UTRN XPNPEP1 SNRNP200 HMGCL NCKAP1 HNRNPH2 TARDBP IPO5 S100A11 ANXA11 AP3D1 NOS3 DYNC1LI1 PITPNB CLDN5 ARF6 USO1 NAA15 TRIOBP COPS3 WFS1 GFPT1 IPO7 USP5 ACAT2 PSMA2 ME2 ADD3 STRAP MMS19 UQCRFS1 RPL15 TTYH3 ABCF1 HSPH1 POTEJ EIF3L SCARB2 AKR1C2 DOCK6 HIP1R PSMC5 DBN1 GSTM3 PSMD7 RBM14 TSPAN9 TRAM1 STAB1 ECHS1 DDB1 SLC16A3 PGM2 AP2A1 TMT1A POR SBDS MGST1 HNRNPR COPS2 MOGS MPST NDUFA10 SPTLC1 NDUFS3 YKT6 TST CTNNA1 PSME2 SSR4 ABHD10 IPO9 EWSR1 CUL2 PSMC6 MT-ND5 AP2A2 CSNK2B POSTN DPP3 KLC1 PSMA3 ERGIC2 MPDU1 OXCT1 TPT1 CALR PALM2AKAP2 NRP2 COMT EPB41L1 RAP2B ALDH16A1 ANP32B NAXE VPS13C HACL2 NPM1 FBL BMX AKR7A2 DERA LRRC1 RNPEP PAPSS2 PSMD1 NID1 PITPNA SCRIB GNAS RPL31 IFITM3 SUN2 NDRG1 ACSL3 COPS6 DDX46 PSMB4 LTA4H AARS1 SAR1A PLSCR4 PSMD6 PTRH2 PGM5 ITGA3 SRPRA GIMAP5 NTN4 NXN GPD2 AP1B1 MPRIP TFRC RCC2 GRHPR CTNNA2 CYC1 NDUFS2 SUPT16H SF3B2 SRP14 UGGT1 SNX6 CDH5 PDCD4 MCTS2 SERINC1 SH3BGRL2 PREP RAB6A TMEM222 UPF1 HSD17B2 FLOT1 EPHX1 ECE1 TRIM25 MYO1D RAB8A ARHGAP1

Column: mmc1.docx-1-Gene_Symbol
Genes (140): IFITM2 UAP1 TMEM59 PTGFRN CDC42BPB POFUT1 PGM3 TIE1 RALB PSMD5 PACSIN2 ERLIN1 S1PR1 TMX1 AKAP12 LONP1 IDH3B SPTAN1 LYN LRRC32 DNAJC5 UAP1L1 PFKM SKIC3 SEC23B SCAMP2 EIF4A3 CKAP5 TBCD PSMD13 NME2 NDUFA9 IDE CYRIB RAI14 COG5 RAB13 RTRAF SERINC3 ALDH1B1 EIF3K ARVCF SERPINB1 PON2 TES PYGL GLG1 PVR ATP6V0D1 DBT COASY COPS4 CCNY PGM2L1 IGF2BP3 ACO1 CLASP1 GDI1 EXOC7 EFCAB14 DNAJC10 SLC27A4 NMT1 PPP4C NUP155 ERP44 RAP2C ECPAS SART3 SCAMP1 SCARF1 SLC25A13 CPD NBAS OAT GBE1 PSAT1 UFL1 TTLL12 FMNL3 MAT2B GNA13 SYNE3 CUL5 ACSL4 ST13 DIAPH1 SSRP1 ERLIN2 XPO4 NRP1 COG7 P2RX4 ADAR YES1 FLT4 ACAD9 UBA52 H6PD CRIM1 MYCT1 RFTN1 OPA1 YARS2 PSMD4 SLC25A12 SAR1B EHD3 GNAQ EXOC5 CYB5R1 MARS1 SYNE2 PABPC4 PALM MACF1 WASHC5 MCAM SKIC2 HLA-B DST CSK XPO7 RAB5B DHCR24 RCC1 MLEC SFXN1 UGDH ITGA6 STT3B DNAJC13 GNA14 RRAS HKDC1 IPO4 PKP2 UBA6 TXNRD2 CPNE2

Column: mmc1.docx-2-Gene_Symbol
Genes (13): FLOT1 S100A11 RAP2B CTNNA1 NDRG1 CLDN5 CTNNA2 CDH5 SCRIB DBN1 RHOA ADD3 PGM5

Column: mmc1.docx-3-Gene_Symbol
Genes (17): RHOJ CTNNA1 EPB41L1 MYH14 CALR PGM5 ARF6 MYO1D UTRN RHOA HIP1R TRIOBP CTNNA2 NCKAP1 MPRIP SUN2 DBN1

Column: mmc1.docx-4-Gene_Symbol
Genes (15): CALR CUL2 PSMC6 CUL1 WFS1 UGGT1 DDB1 TRIM25 PSMA2 PSMB4 PSMD1 PSMC5 PSMD7 PSMD6 PSMA3

Column: mmc1.docx-5-Gene_Symbol
Genes (20): DERA HMGCL AKR7A2 ETFA POR PGM2 ADH5 GPD2 OXCT1 GAPDHS MT-ND5 NDUFS2 IL6ST ME2 NDUFS1 NDUFA10 GFPT1 UQCRFS1 CYC1 NDUFS3
